Paper: PMC10994261
Gene lists read by software from the paper's tables and supplementary files (Rummagene). Names were converted to human gene symbols, whatever the organism studied; row order is not kept.

Column: oyad272_suppl_supplementary_table_s1.docx-0-Presence_of_mutations
Genes (10): GNAS, NRAS, ERBB2, BRAF, KRAS, PIK3CA, MET, TP53, EGFR, ALK
